Paper: PMC10116837
Gene lists read by software from the paper's tables and supplementary files (Rummagene). Names were converted to human gene symbols, whatever the organism studied; row order is not kept.

Column: 12906_2023_3960_MOESM4_ESM.xlsx-Sheet1-Gene_Symbol
Caption: potential targets for CA. After removing duplicate targets contained in both databases, we obtained 3**4**  Additional file 4
Genes (309): AAGAB, ABCB1, ACKR1, ACKR3, ACP1, ADA2, AIRE, AKT1, AKT2, ALB, ALOX12B, ALPP, ANGPT2, APC, APOBEC3A, AR, ARID1B, ARRB1, ARRB2, ATP2A2, AURKA, BAX, BCL2, BRAF, BRCA1, BRCA2, BTK, C4A, CAMTA1, CARMIL2, CAT, CCDC39, CCL2, CCL3, CCL4, CCL5, CCND1, CCR5, CCR6, CD209, CD274, CD4, CD40, CD40LG, CD79A, CD79B, CD8A, CDH1, CDH3, CDK4, CDKN1A, CDKN2A, CEACAM5, CFTR, CHUK, CIB1, COL4A5, COL4A6, COL7A1, COMT, CSF2, CSF3, CSF3R, CTLA4, CTNNB1, CXCL10, CXCL12, CXCL8, CXCR2, CXCR3, CXCR4, CYP19A1, CYP1A1, CYP2C9, DCLRE1C, DKC1, DMPK, DNAH8, DNAI1, DOCK8, DSG3, DSP, ECM1, EGF, EGFR, ELANE, ELN, EP300, ERBB2, ERCC1, ERCC2, ERCC3, ERCC4, ERCC5, ERCC6, ESR1, ESR2, FAS, FASLG, FBLN5, FBN1, FCN3, FGFR1, FGFR2, FGFR3, FHIT, FLG, FLNA, FLT4, FZD6, G6PC3, G6PD, GATA2, GJA1, GJB2, GJB6, GJC2, GNAS, GP5, GP6, GRIN1, GRK3, GRK6, H2AC18, HAX1, HLA-A, HLA-B, HLA-C, HLA-DPB1, HLA-DQA1, HLA-DQB1, HLA-DRB1, HRAS, HSPA1A, HSPB1, HTRA2, HYOU1, ICAM1, ICOSLG, IFI16, IFIH1, IFNA1, IFNA13, IFNA2, IFNB1, IFNG, IGF1, IGF1R, IGF2, IGFBP3, IKBKG, IL10, IL12B, IL13, IL15, IL17A, IL17F, IL17RA, IL18, IL1A, IL1B, IL1RAPL2, IL1RN, IL2, IL22, IL23R, IL2RA, IL4, IL5, IL6, IL7, IRF1, ISG20, IVL, IVNS1ABP, JUN, KDM1A, KDM4C, KLK3, KRAS, KRT1, KRT10, KRT13, KRT14, KRT16, KRT17, KRT19, KRT4, KRT5, KRT7, KRT8, LAMP3, LATS1, LEPR, LOX, LRRC56, LTF, LZTR1, MAP2K1, MAP2K2, MB, MBL2, MCM7, MICB, MKI67, MMP3, MSH2, MSH5, MYC, MYD88, NEU1, NF1, NF2, NFKBIA, NLRP1, NR0B2, NRAS, OXA1L, PALS1, PCNA, PDCD1, PDXP, PGR, PIK3CA, PIK3CB, PIK3CD, PIK3CG, PIK3R1, PIP, PLA2G2A, PLAU, POGZ, POMC, PON1, PORCN, PPARG, PPP1R12A, PRKDC, PRL, PTCH1, PTEN, PTGS2, PTPN11, PTPN3, PTPN6, RASA2, RB1, RCN2, RECQL4, RELA, RIPK1, RPS6KA3, SAG, SAMD9, SATB1, SERPINA3, SERPINF1, SETBP1, SHBG, SHH, SHOC2, SLC4A1, SLX4, SOD1, SOS1, SOS2, SRC, STAT1, STAT3, STK4, SUFU, SULT2A1, TAOK1, TBK1, TBL1X, TCF4, TERT, TGFB1, TLR2, TLR3, TLR4, TLR5, TLR7, TLR8, TLR9, TMC6, TMC8, TNC, TNF, TNFRSF1A, TNXB, TP53, TRAF3IP2, TTR, TUBB, TXK, UBE3A, UGT1A1, UNC93B1, UPK3A, VEGFA, VWF, WNT3, WNT5A, WNT7A, XIAP, XPA, XRCC2, ZAP70

Column: 12906_2023_3960_MOESM8_ESM.xlsx-Sheet1-name; 12906_2023_3960_MOESM8_ESM.xlsx-Sheet1-shared_name
Caption: cell death and senescence by enhancing the ubiquitinated degradation of p53 promoted by MDM2 [4**8**]  Additional file 8
Genes (35): AKT1, AR, CCL5, CCND1, CD274, CDKN1A, CSF2, CXCR2, CYP19A1, EGFR, EP300, ERBB2, ESR1, ICAM1, IFNG, IGF1R, IL1B, IL2, IL6, JUN, MAP2K1, MMP3, NFKBIA, PGR, PLAU, PPARG, PTGS2, RELA, SRC, STAT3, TGFB1, TLR9, TNF, TP53, VEGFA

Column: 12906_2023_3960_MOESM3_ESM.xlsx-Sheet1-Target_name
Caption: from Periploca sepium Bge., and eight from Curcuma phaeocaulis Val. Two of the components, poriferast-5-en-**3**  Additional file 3
Genes (591): ABCB1, ABCC1, ABCC5, ABCC9, ABCG2, ABL1, ACE, ACHE, ACP1, ACVR1B, ACVRL1, ADA, ADAM17, ADH1B, ADH1C, ADH5, ADK, ADORA1, ADORA2A, ADORA2B, ADORA3, ADRA1A, ADRA1B, ADRA1D, ADRA2A, ADRA2C, ADRB1, ADRB2, AGTR1, AGTR2, AHR, AKR1B1, AKR1B10, AKR1C1, AKR1C2, AKR1C3, AKT1, ALB, ALDH2, ALK, ALOX12, ALOX15, ALOX5, ALOX5AP, ALPL, AMPD2, AMPD3, AMY1A, AMY1B, AMY1C, AMY2A, APOA2, APP, AR, ATF2, ATP12A, ATP1A1, AURKA, AURKB, AVPR1A, BACE1, BAX, BCHE, BCL2, BCL2A1, BCL2L1, BCL2L12, BCL2L2, BHMT, BIRC5, BMP1, BMP2, BMPR1B, BRAF, BRD2, BRD3, BRD4, C5AR1, CA1, CA12, CA13, CA14, CA2, CA3, CA4, CA5A, CA5B, CA6, CA7, CA9, CACNA2D1, CAMK1G, CAPN2, CASP1, CASP3, CASP7, CASP8, CASP9, CBFB, CCKAR, CCKBR, CCL5, CCNA2, CCNB3, CCND1, CCND2, CCNE2, CCNT1, CCR1, CD274, CD81, CDC25A, CDC25B, CDC25C, CDC45, CDC7, CDK1, CDK2, CDK4, CDK5R1, CDK6, CDK9, CDKN1A, CDKN3, CES1, CES2, CFB, CHEK1, CHEK2, CHRM1, CHRM2, CHRM3, CHRM4, CHRM5, CHRNA2, CHRNA7, CIT, CLK1, CLK2, CLK3, CLK4, CLPP, CMA1, CNR1, CNR2, CPT1A, CPT1B, CPT2, CREB1, CREBBP, CRHR1, CSF1R, CSF2, CSNK1D, CSNK1E, CTRB1, CTRC, CTSA, CTSB, CTSD, CTSK, CTSL, CTSS, CTSV, CXCR2, CYP11B1, CYP11B2, CYP17A1, CYP19A1, CYP1A1, CYP2C19, CYP3A4, CYP3A43, CYP51A1, CYSLTR1, DDX6, DHODH, DNM1, DPP4, DPP7, DPP8, DPP9, DRD1, DRD3, DRD4, DUOX2, DYRK1A, DYRK1B, DYRK2, ECE1, EDNRB, EEF2K, EGFR, EGLN1, ENPEP, ENPP2, ENPP7, EP300, EPHB4, EPHX1, EPHX2, ERBB2, ERBB3, ESR1, ESR2, ESRRG, F10, F2, F2RL1, F3, F7, F9, FAAH, FABP1, FABP2, FABP3, FABP4, FABP5, FAP, FASLG, FASN, FDFT1, FFAR1, FGF2, FGFR1, FKBP1A, FLT1, FLT3, FOLH1, FOS, G6PD, GABBR1, GABRA1, GABRA2, GABRA3, GABRA5, GABRA6, GAP43, GAPDH, GBA1, GBA2, GC, GCGR, GCK, GCLC, GLI1, GLI2, GLO1, GLRA1, GLRA2, GLUL, GNRHR, GPBAR1, GPR119, GPR35, GRB2, GRIA1, GRIA2, GRIK1, GRIK2, GRK2, GRM1, GRM2, GRM3, GRM5, GRM6, GRM8, GSK3A, GSK3B, GSR, GSTK1, GSTP1, HAO1, HCAR2, HCK, HDAC2, HDAC6, HGF, HIF1A, HK1, HK2, HLCS, HMGCR, HMOX1, HRH1, HSD11B1, HSD11B2, HSD17B1, HSD17B11, HSD17B2, HSD17B3, HSP90AA1, HSP90AB1, HSP90B1, HSPA5, HSPA8, HTR1A, HTR2A, HTR2B, HTR3A, ICAM1, ICAM2, ICMT, IDO1, IFNG, IGF1R, IKBKB, IKBKE, IL1B, IL2, IL6, IMPDH1, IMPDH2, INPPL1, IRAK4, ITGA4, ITGAL, ITK, JAK1, JAK2, JAK3, JUN, KARS1, KCNA3, KCNH2, KDM2A, KDM5C, KDR, KIF11, LIMK1, LIMK2, LIPE, LITAF, LRRK2, LTA4H, LTB4R, LYZL6, MAOA, MAOB, MAP2, MAP2K1, MAP2K5, MAP3K14, MAP3K19, MAP4K4, MAPK1, MAPK10, MAPK11, MAPK14, MAPK3, MAPK8, MAPK8IP2, MAPK9, MAPKAPK2, MCL1, MDM2, MET, METAP2, MINK1, MKNK2, MME, MMP1, MMP10, MMP13, MMP14, MMP2, MMP3, MMP8, MMP9, MPO, MTAP, MTOR, NAMPT, NCF1, NCOA1, NCOA2, NFE2L2, NFKBIA, NOS2, NOS3, NPC1L1, NPY5R, NQO1, NQO2, NR1H2, NR1H3, NR1H4, NR1I2, NR1I3, NR3C1, NR3C2, NR4A2, NTRK1, NTSR1, ODC1, OGA, OPRD1, OPRK1, OPRM1, OXTR, P2RX3, P2RX7, PAK1, PAK2, PAK4, PAK5, PAK6, PARP1, PDCD4, PDE10A, PDE2A, PDE3A, PDE3B, PDE4B, PDE4D, PDE5A, PDE7A, PDGFRB, PDK1, PDPK1, PECAM1, PFKFB3, PGK1, PGR, PHF8, PIK3CA, PIK3CB, PIK3CG, PIM1, PIM2, PIM3, PKIA, PLA2G1B, PLA2G4A, PLAU, PLCG1, PLG, PLK1, PNP, POLA1, POLB, PON1, PPARA, PPARD, PPARG, PPIA, PPM1B, PPP1CC, PPP2CA, PPP2R5A, PREP, PRF1, PRKACA, PRKCA, PRKCB, PRKCD, PRKCE, PRKCG, PRKCH, PRKCQ, PRMT3, PRSS1, PRSS3, PTAFR, PTGDR, PTGDR2, PTGER2, PTGER3, PTGER4, PTGES, PTGFR, PTGIR, PTGS1, PTGS2, PTPN1, PTPN11, PTPN2, PTPN22, PTPN6, PTPN7, PTPRC, PTPRF, PYGL, PYGM, QPCT, RAF1, RASGRP1, RBP4, RCE1, RELA, REN, RET, RIOK2, RIPK2, ROCK1, ROCK2, RORA, RORC, RPS6KA5, RPS6KB1, RTN4R, RXRA, RXRB, RXRG, S1PR1, S1PR2, S1PR3, S1PR4, S1PR5, SCD, SCN5A, SCN9A, SELE, SELP, SERPINA6, SERPINE1, SF3B3, SGK1, SHBG, SIGMAR1, SIRT2, SLC1A1, SLC22A6, SLC28A2, SLC28A3, SLC29A1, SLC5A1, SLC5A2, SLC5A4, SLC6A2, SLC6A3, SLC6A4, SLK, SMO, SNCA, SORD, SPARC, SQLE, SRC, SRD5A1, SRD5A2, SREBF2, STAT3, STAT5B, STAT6, STK10, STS, SULT2A1, SYK, TAAR1, TACR1, TACR2, TAS2R31, TBK1, TBXA2R, TDP1, TERT, TGFB1, TGFBR1, THRA, THRB, TK1, TKT, TLR9, TNF, TNIK, TNKS, TOP1, TOP2A, TP53, TPSAB1, TREM1, TRPA1, TRPV1, TTL, TTR, TUBB1, TXN, TXN2, TYK2, TYMS, TYR, UBLCP1, UGCG, UGT2B7, UPP1, VCP, VDR, VEGFA, WEE1, XDH

Column: 12906_2023_3960_MOESM5_ESM.xlsx-Sheet1-Intersecting_targets; 12906_2023_3960_MOESM7_ESM.xlsx-Sheet1-name; 12906_2023_3960_MOESM7_ESM.xlsx-Sheet1-shared_name
Caption: the targets regulated by the active components in FFGL with the CA-related targets, yielding **5**  Additional file 5
Genes (59): ABCB1, ACP1, AKT1, ALB, AR, AURKA, BAX, BCL2, BRAF, CCL5, CCND1, CD274, CDK4, CDKN1A, CSF2, CXCR2, CYP19A1, CYP1A1, EGFR, EP300, ERBB2, ESR1, ESR2, FASLG, FGFR1, G6PD, ICAM1, IFNG, IGF1R, IL1B, IL2, IL6, JUN, MAP2K1, MMP3, NFKBIA, PGR, PIK3CA, PIK3CB, PIK3CG, PLAU, PON1, PPARG, PTGS2, PTPN11, PTPN6, RELA, SHBG, SRC, STAT3, SULT2A1, TBK1, TERT, TGFB1, TLR9, TNF, TP53, TTR, VEGFA
